Paper: PMC13712562
Gene lists read by software from the paper's tables and supplementary files (Rummagene). Names were converted to human gene symbols, whatever the organism studied; row order is not kept.

Column: v1.xml-TABLE_2-Gene_symbol
Genes (6): BATF3 CD47 GALNT15 GPR84 PLEK THBS4

Column: v1.xml-TABLE_4-Upstream_regulator
Genes (8): COPA IFNG IL1B IL2 RIGI STAT1 TNF TREX1

Column: FSB2-40-e72405-s001.docx-0-Gene_symbol
Genes (10): ACTB CXCL8 GAPDH HSPA1A IL1A IL1B IL6 PTGS2 TLR4 TNF

Column: FSB2-40-e72405-s001.docx-2-Gene_symbol
Genes (26): BATF3 CCL17 CCR10 CD47 CNTNAP2 COX7B2 CRYAB CTHRC1 CXCL11 CXCL8 DGAT2 DSG3 GALNT15 GPR84 IL1B ISG15 OGN OMD PLEK PTX3 RSAD2 SOD2 SUSD6 THBS4 UBA7 ZFYVE28

Column: FSB2-40-e72405-s001.docx-4-Upstream_regulator
Genes (71): AGT CD40LG CEBPA CEBPB CGAS CHUK CITED2 COPA CSF2 CTNNB1 DDX5 EGF EIF2AK2 EZH2 FGFR2 IFNA2 IFNB1 IFNL1 IKBKB IKBKG IL10 IL15 IL17A IL17F IL18 IL1A IL1RN IL2 IL27 IL4 IL6 IRAK3 IRF1 IRF3 IRF4 IRF7 IRGM JUN LCN2 MAP3K7 MAP3K8 MAPK8 MAPK9 MIF MYC NFE2L2 NFKB1 NFKBIA NPM1 PF4 PIK3R1 PRL REL RELA RIGI RIPK2 SIRT1 SMAD3 SNCA SPI1 STAT1 STAT3 TBK1 TERT TNF TP53 TRAF6 TREX1 TWIST1 WWTR1 YAP1
